Paper: PMC6810669 (part 1 of 3)
Gene lists read by software from the paper's tables and supplementary files (Rummagene). Names were converted to human gene symbols, whatever the organism studied; row order is not kept.

Column: elife-49874-fig4-data2.xlsx-NegativeEvents-Unnamed_1; elife-49874-fig4-data2.xlsx-NegativeEvents-Unnamed_8
Caption: at older ages and 3545 events significantly more frequent at older ages (Figure 4B; **Figure 4—source data 2**)  Age-associated positive and negative splicing events.Sheet 1. Age-associated negative splicing events. Sheet 2. Age associated positive splicing events. Sheet 3. Description of the column headers for the sheet1 and sheet2
Genes (1804): LRRC28 TECR PROS1 HOOK1 GLMN PIK3C2A ABCD4 TTC8 AMPH TOP6BL FUT8 TCTN1 LIN54 AKR1B1 GPX3 GPR85 CCDC90B AGPAT3 FLVCR1 NPLOC4 PRKD3 PEX5L UBE2H PDE5A ACAD9 PSMD2 PNPLA8 CHD8 SAR1B SFXN2 CCDC200 MICOS13 CD164 REEP1 PATJ DDX56 STPG1 PKIA ARHGEF1 MCAT HNRNPK ITIH4 RNASEK RBIS PPFIA2 WDR1 ZMAT2 TMEM260 TUBB6 HDLBP CPE NPIPB4 CR1L NETO1 KIAA1958 STAG1 RNF167 YBX2 DMRTC1B DAPP1 UPF1 PTPA UBE2V1 EPS8 RPS20 ANK1 NUB1 NDUFA3 RNF180 NAV2 PPP6C NFIC BMAL1 FGGY SEPTIN10 CLIC5 TMEM196 SGCA MEPE TBL1XR1 CES3 ZNF148 TTLL5 PNOC CADM2 CREM CDK2AP1 ZNF81 FARP2 ATP4A CEP170 KCP ZNF839 HAUS4 GOLGA8B P2RY6 TTLL7 DIP2B KBTBD3 PIK3R1 CCT5 NDUFAF8 LRP1 CTXN2 ZNF302 MCTP2 ATP5MG GIGYF2 SERF1B MARCHF1 BCAR1 PDLIM5 EIF4G1 DHCR7 PARK7 TRAPPC6B PKNOX2 EPB41L2 WLS NEDD4L TAMM41 LCA5L MPPED2 PBX3 DYRK1A RPL35A SIRT1 NFKB1 ZNF273 FHIT LOC400499 CNOT6 PPP1R2 NIPSNAP2 CYCS EIPR1 XPO6 ZNF418 CDH11 CARF SLC43A3 AEBP2 MED16 CDH8 CSNK1E MADD CACNB3 USP10 SULT1C2 PIGA DTX3 AP1G1 PRORP THOC2 HNRNPC SMAD1 UBA7 CTDSP1 NLRP5 HMGCR SCML4 SUMO2 GALNT14 USP54 KRIT1 KLHDC3 LUC7L PPP4R4 CSNK1D ZBTB44 VXN ICE2 DEFB121 FKBP14 PEX11B TBC1D24 KDSR FOXN3 ZNF225 SLC10A6 GPN1 USP28 C6 RARS1 DHX40 PDLIM3 DDR2 ACYP2 CPQ TTC19 NAA38 RAD9B MRO ALPK1 XYLT1 MBOAT2 TENM2 DAB2 FGFR2 ATXN1 SENP2 OLFML1 MARS1 UQCC6 SC5D TNFSF4 TENM4 MATCAP2 MFSD8 PRKX CNOT1 ERICH1 ODC1 SLC13A3 CARD14 SYNJ1 TPT1 SAP130 DTNA RBM4 CNOT2 RARB TXNRD2 GCNT2 TACC1 TUBD1 PPHLN1 ATL2 CACYBP ASCC3 P4HA2 SRSF1 NTRK2 NPIPA7 MRPL48 ATF7IP FXN AP2B1 VPS26C SLIT2 CDK14 BECN1 CASP1 ECHDC2 INPP1 NONO ZNF655 FAM107B SLC44A2 MTFMT RBPMS ZNF227 SYNJ2BP SAMD13 PITPNC1 TRAM1 PDCD10 SLC35E1 PPM1A PPP3CA RAD51D NRXN1 TMEM126B PGPEP1 PIK3R4 ZNF584 MTMR14 GTF2F1 ASB2 RNF175 ARID4B TFDP1 FDFT1 XIAP FANCM MTCH2 CENPA MAPK6 RSL1D1 ADH4 PTS TSC22D3 NEK3 CEACAM19 KLC1 MAX TMEM165 CCNC PACS1 ZDHHC3 ABCC5 PAM CYLC2 ZBTB21 RBM39 ZFP36 ILF3 RPL30 ERBIN HACE1 THAP5 MCTP1 TUBB PPFIA1 AMOTL2 NCOR2 RPS25 ZNF219 GLG1 MRPL3 FRMPD1 EXD2 CFAP61 FAM234A IAH1 CEP104 N4BP2L2 INPP5B RSPRY1 ENTREP3 HERPUD2 BNIP3L SLC25A23 SRP14 TINF2 ARHGAP9 C1orf167 MPV17L ZBTB35 ZSWIM7 RPLP0 ESR1 INTS14 SGK1 PCBP4 ADAM15 EFEMP1 HSD17B4 NECTIN3 RTTN ACADVL SPOP PHTF2 RIMS2 RTN4RL2 BRD1 LYPLA2 POC5 ZNF124 RNF7 CASK TMEM214 THAP8 B2M SLCO2B1 SEC61G IFI27L1 WASHC5 BRD4 IGF1R KCTD2 KATNAL1 DUSP6 SLC9A5 KLC4 MSANTD2 MRPL18 PRAME SART3 PKN1 MITD1 PDIA3 TMED3 NBAS TBPL1 PYM1 EPB41 BACH1 GET1 RNPC3 SLC9B2 CPT1B SPDL1 ZNF85 CREB5 NAA50 GZF1 VGLL4 SYN3 RALY SNX16 NEFM RHOH GPN3 ITM2C PCBP3 UFSP2 SYCP2 PTCD2 GSTM4 DDHD1 KEL SRSF11 FAM13B MCM2 VPS45 UBE2E2 NUDT4 TSC2 GFM1 FLVCR2 ARSL PACRGL VAC14 KIF21A ZNG1E ABCA10 GLYR1 LATS1 ASAH1 SUGP2 HDAC2 BMI1 SERGEF PIK3IP1 PABPC1 SHC2 DOCK7 OSBPL8 SNAPC2 ZNF691 TNPO2 DNMT1 SAMD9L ZNF551 METTL26 SNTG1 SLC40A1 IPO5 M6PR KANSL1 SIRT2 STAG2 DMRT2 SEC31A KLHDC4 CADM1 NSRP1 LAMP1 NUP98 SIRAL1 CKLF DAZAP1 SF3B3 SQOR EIF2B5 DERL2 NUTF2 UBE2I IL11RA CHTF8 CIAPIN1 METTL21A ZNF681 LARP4 PAX5 RPL37A VEZT TMEM116 RASA2 NME7 PDE2A PCDH1 RSRP1 ZNF250 PHF11 GVQW3 ADHFE1 RPS6KB1 CAP1 DYNLRB1 RBFOX1 CSRP1 BCL6 DLD ZNF585A USP53 USP29 CKMT1A ALDH1L1 ARID4A CLNS1A TSN HNRNPH1 NGLY1 ADCY2 OXGR1 IL4R RPL10 LAT2 KIAA1328 ZPR1 STING1 ECM2 PPIP5K2 SLIRP ABHD3 SLC25A3 SH3PXD2B UMOD CDK11A STXBP4 MMS19 PSMA4 SLC24A1 ATOSA SP140 RALA VKORC1 LMO3 ACOX2 TRIM45 AP3M1 LDB2 TNIP1 MICU2 SSR2 WARS1 SYN1 ENTPD4 AMY1B PSMA5 MAP3K4 RSRC1 PHKA1 NXPE3 FSHR ABHD14B FGD4 ZMAT1 TRIT1 GTF2IRD2 ELP3 ACAD10 PLEC ASB11 ZNF566 CANT1 PARPBP DNAJC4 BBIP1 LTA4H COX14 MOV10 PPP1CA PACSIN3 RGS11 SYPL1 ATXN3 GTF2A2 PSME3IP1 NDUFB10 PCBP2 TMED1 LAP3 ZNF382 SORBS2 SIDT2 ATP1B4 MRPL13 IL1R2 GAPVD1 BDH2 LLGL1 NDUFV3 RBM19 CPNE8 INTS15 ZBED11 FMC1 LYSMD3 RWDD3 ZDHHC11 TRIQK AP2S1 PLD1 HPN SLC9B1 SDHC MARF1 GOLGB1 KNSTRN CCER1 RMDN1 NOTCH3 AZIN1 HTR7 MEF2C BMERB1 CCDC81 STAMBP ACYP1 PANK2 TLX1 MBNL1 SPCS2 ZSCAN5A MTA3 FBXO3 CAV1 PPP4R1 ZEB2 BACE1 ZNF516 HBG2 SMNDC1 ADCK1 EMG1 TSLIG1 SMAD4 SEPTIN11 WIPI1 RNF5 IKZF3 ZNF233 MYH10 ASAH2B LPCAT4 CDKN1C COLGALT2 BCCIP PCNX4 JAZF1 KDM5A A2M MZT2B VMP1 UBTF ARHGAP32 OXR1 MORC3 TMUB2 WDR20 DNAJC5B ERN2 PTER RNPEP DAP KLHL12 KCNT2 RBM41 IFI44 CCDC91 GGA3 SMG6 ABL1 ANP32E ZNF16 TBX5 IPO7 DENND2B NPEPPS OPTN ARHGDIB RPF2 RBM45 SNUPN AKTIP MOCS2 MUC16 CNOT4 C6orf89 HIBCH AK6 SIN3A GTF2H2C MIX23 SLC4A8 TSHR DDHD2 ZC2HC1C ARL6 EZH2 ADCY9 AGFG1 IQCN FST SMIM20 UCHL1 SLC35B3 RGS3 ATL1 MAP3K9 USP40 MDH1 KIF13A EIF3E OLR1 AP2A2 HMGA1 GPHN ZNF10 NEMP1 SKP1 MOK CFAP70 RPAIN DLGAP5 CDK17 PRKN TOMM20 PAEP VAV3 PTK6 PCMTD1 H4C16 MRPL19 MPDZ PQBP1 EYA4 MARCHF7 CHD9 PMS1 AARSD1 TSGA10 VPS41 AKT1 HPS4 RSAD1 RPL41 ARHGAP12 EGLN3 FAM133B GDAP1 GRSF1 COX6C ARL6IP6 PYROXD2 ST7L CGREF1 LYN NR2C1 TMEM254 SYNGR1 OGT DRC4 NAGPA VPS50 EPB41L3 CCNB1IP1 HAGH STYK1 POLR3GL ZNF711 ZNF207 SMPD4 OLFML3 KIAA0319L CMC1 ZNF649 NFIA DTWD2 ERC1 ARHGAP26 ESRRA BROX CRELD2 LRRC61 RFX2 CPNE3 CCNT2 EXO1 CTNND1 GNA12 BLTP1 CDV3 VNN2 RBM5 RTN3 RRM1 CPLX4 EIF4E2 GREB1L POLR2D MYBL1 ATP5F1A ATP5PF COMMD3 RAB3A FBXL20 KCNJ3 SLC6A16 UBXN1 AAAS NKAPD1 AGPAT1 ACTR2 NLRX1 REXO2 GPR137 NOP14 MFGE8 CRTC3 PPARG C17orf75 CFAP298 TPD52L1 PPM1N STARD3 GLB1 ZNF253 SSBP2 CHFR TNFAIP3 RANBP3 BBS2 NFATC3 TTI2 GANC TNS3 GPS1 FXR1 ENTPD5 AP3M2 DLGAP1 CD86 SOX13 NUMB NLRP12 MYNN MECOM ZBTB7C ZNF174 MRTFB FAM185A SFRP1 HDHD2 ICA1 ITPK1 RABEP2 CELF1 TMEM106A CD34 UNK PPP1R7 P3H1 FBXO22 CSDE1 SLC28A2 DIO1 YWHAE CPEB2 ANKS1B MAP2K6 EXOC6 RAB30 KCNJ16 AHCTF1 CYRIB FAM81B SMC2 PHYHD1 RBM47 ATP2A1 AAMDC PHLPP1 MDM2 SLC39A14 TMTC4 NPIPA1 DPH6 MRPL55 ZNF879 ZNF283 POLD3 EYA2 ELMOD3 ZNF394 HEXA NAE1 UBIAD1 IFNGR2 ESRRG SEPHS1 RBM6 MAP3K3 VAMP7 CEP63 NMT2 NMRAL1 AKT2 CCDC14 SV2B KLRF1 C19orf12 TNNT2 PCDH15 IPO11 ZNF540 TDRKH LLPH THRB MIEN1 FYTTD1 NEB BCAP29 ESYT1 CLIP4 NSMAF ZNF208 REPIN1 VGLL1 BRD7 DOCK9 MGST1 PRDM5 MME BIVM PRKAG2 CFAP44 CHD2 TTLL4 GRN PDCD6IP MKLN1 ARFGAP1 IP6K2 USP15 IQCB1 SZRD1 ZC3H15 SFSWAP CALM3 ANKRD18A HLA-DMB GMPR2 NHERF1 RBBP8 UQCRQ CHURC1 ATP5IF1 SEC61A1 ITGB1BP1 ASB18 TMTC1 RNF2 URGCP GCA LTBP1 ZNG1C TXNRD1 PRSS16 CRYAB EXT2 DOCK2 ITGB5 CYTH1 NUCB2 MT1G AP4B1 PRUNE1 UBL5 DYNC2I2 FHIP2A EIF3L MAGED2 PDXK NOL4L C6orf52 CCDC12 SMIM7 DACT1 TIMM17A FAM186A RUFY4 ANKIB1 RNF187 XXYLT1 SNTB2 NAV3 STIM1 RACK1 RNF13 SIPA1L3 ZNF827 MUCL1 GAB1 ZNF638 NELFE CASP6 ACTN2 STX16 RTF1 NDUFB3 PXDN FKRP NAT10 BTN3A1 ECSIT PKM FKBP8 ZNF415 CAMK2B ZNG1A PFKFB2 TRAP1 ACSF3 CLMN ITGB3BP FERMT2 PACSIN2 MRPL9 NTAQ1 CASP4 SNAP29 GNLY UCHL5 TARS3 CCNH ZNRF2 ACTG1 PKD2L2 UBXN7 BZW2 ELP2 HOOK2 SMC1A RBCK1 VANGL1 TMEM106C FICD ST3GAL3 DCLK2 FNBP4 R3HDM1 EVL FCGRT MKI67 RNF41 DPP9 FOS COMMD1 ST3GAL5 GLYATL1 OCEL1 PJA1 CHD1 PIERCE1 IL32 CWF19L1 ECHDC1 AFG1L MRPL52 VPS37A SLCO5A1 QTMAN PFKM NMRK1 NXPE1 PIK3CD ZZZ3 ABCB7 IL22RA2 TCF4 CCDC25 GPNMB KLHL21 ZNF43 DCUN1D5 MTCH1 MIPOL1 USP14 LDHA NF1 TMCC3 ZNF615 PACC1 ATR SPIDR CASC3 ATP2C1 DYNC2LI1 HMOX2 PTK2 ABHD1 VPS13B RGS1 STARD9 ZC3H18 ZBTB16 KLHL5 YAP1 AGK CAMTA1 PDE4DIP RAD23A EBAG9 DNAJC2 SUSD5 PNISR DENND10 KCNAB1 MTMR10 SLC25A13 FBXW5 CRYZL1 LRRFIP2 OTUD4 UBC ERLIN2 CD9 CNOT8 MSTO1 ZNF717 DNAH11 EPHA4 TMCC1 PSMB7 GLT8D1 GNAS MYBPC1 C1D FKBP2 FAM153A SHC4 DHX36 POLR2F SPG7 MIA2 FEZ1 ABCA5 ACAA2 RHBDD2 STOX2 SLTM COPZ1 NKIRAS1 EIF3K C4orf17 GRB2 TDP1 TXNDC17 SS18 SMG7 POU6F2 DMTF1 ALDOA AP2A1 PRG4 ST3GAL6 CXXC5 GPD2 PRKAR1A ADAM18 HFM1 NCAPG2 SRL PIP4K2A MVP PIMREG CAPZA1 SORD PLOD3 FAHD2A RIOK1 OLAH NFYC NLRC5 C6orf141 LMBR1 PPARGC1A GATM CYP2A7 ZNF3 CLIC4 TOLLIP USP36 MRPS28 CUL3 BCORL1 DNAAF4 THEM5 SLC38A6 KLHL2 SNX12 CAPZA2 TIA1 CNNM4 RPS3 RPL8 ITGB1 YTHDF3 MTHFSD MROH8 ARL14EP IMPA1 GFM2 VPS11 CFAP299 LANCL2 NSMCE1 GAA THUMPD2 UTS2B NME4 VSIG10 APEH ARF1 FKBP1B DNHD1 CTSS LBHD1 RLN1 NPM1 CALD1 ASCC1 FDPS GOLM1 INSIG2 TMEM126A DECR1 TBC1D15 TXNDC5 CMC2 PSMA6 EXPH5 WWTR1 UBE2B CORO6 COMMD6 CHLSN NOL8 NHEJ1 GDA NAAA HNRNPLL PPP3R1 MRPL35 USP32 DNMT3A GPRC5B TRA2A CIITA LGALS1 CC2D1B DUSP15 DHPS CHRAC1 MOCS1 CDC27 SSR1 GSE1 TPM1 TRDN CREBBP CEP20 TPP1 RIN3 MROH6 ITGA2 ELMOD2 TBC1D32 RAB11B TIMM8B RPS5 PRKAG1 SREBF1 FKBP7 AGBL2 RPS27A SCOC STAU2 KCNIP1 DYNLL1 SAMD4A OPRK1 MOB4 CHMP3 UBE2O DRC8 TIPARP CDKL3 ZNF775 OSCP1 RAD54L CFAP276 RAD54B ZNF429 TFRC NDRG2 CDKL1 PMFBP1 DTNB CDON PTP4A2 ATP13A1 EIF3A TPM4 PDZD11 VPS54 PRRC2C NDUFB8 NUP88 ZNF683 DPM1 RRAGB MXRA7 PHKB HYDIN TRIM14 ILF2 SPRY1 PTPN14 SPATA7 GTF2IRD2B PIK3CB MFF PDPN TOR1AIP1 KIFAP3 FEM1B UMODL1 DNAJC19 INO80B HSPA8 UGP2 FAM135A LSM1 ZNF213 LRRFIP1 TMEM70 SLC50A1 COX15 VPS13D MTERF4 MLLT10 HOXA5 CNIH3 PIGH ALG8 USP8 OR51B5 ASPH LAMP3 OPA1 CALCOCO2 CENPK SEC14L1 PSME1 NCMAP FLII INTS6 B4GALT6 IFITM2 DGLUCY SAXO6 L3HYPDH ZNF677 GCSH ZC3H11A PIK3CA GPRASP3 ACSF2 XRCC3 CHMP2A XG MIP GTF3C5 ACOXL DGKA N4BP2L1 ENOSF1 NAP1L1 GAL3ST4 STX18 DPP8 MSMO1 STX3 PICALM C1orf105 PFN2 SNX2 ZNF226 ACIN1 CHCHD7 ADSS1 LEPROTL1 CDS2 TMOD3 VPS8 CCAR1 IDH3B METTL5 ATP6V1B2 CBLL1 OGG1 ZMYND8 RBMX SLC12A5 DNAJB4 GPX2 LGMN ZCCHC8 ACSL6 RNF8 UBE2D3 ATP6V0A1 DBF4B MICAL2 PCLO CCND2 UIMC1 RCN1 SMARCAL1 ADNP MYEF2 TNC VAMP3 ARPP21 MCCC1 MTSS1 COQ8A ANXA3 CUL9 ODF2 COL23A1 CTTN COPS7A CAD CABIN1 UTRN DCC RANBP17 FAM120AOS CAST FAM89A FRMD1 TNIK CIRBP ADPGK SUN1 BTBD10 STX8 PAK1 SCGN GBP3 HIGD1A ATP5MC3 CSNK1A1 ECD ARIH2 KDM4C COMMD4 NDUFB5 MATR3 DCN PREPL CDC42SE2 NPY1R HORMAD2 SEC23IP GEMIN2 TLE1 ANXA2 DLG2 OSMR SEPTIN2 IFNAR2 SSBP1 NAA16 CELF6 GAS7 TAFAZZIN CD46 P2RX4 HHATL EIF5A GLCCI1 SMARCAD1 QRFPR CCNY DCUN1D4 ZHX3 LRRC47 TMEM33 INTS8 UBE2Q1 PRKCZ RAB27A SENP3 CCDC66 STMP1 TSPAN19 PKD1 ASNSD1 MEAK7 TXNDC16 GTF3C2 SH3YL1 EEF1AKMT1 ATF7 CUX1 KHDC4 RPL23 GABRE MFSD6 DMTN IYD TCOF1 PPIL3 BACH2 ADGRG1 TTC7B IFT81 SCP2 MED24 GFOD1 ZFP64 OSBPL3 CSTPP1 PFKFB3 TNFRSF13B CTCFL TTC39C HNRNPDL RAMP2 NSF ZNF721 NUCLEOLIN GFUS TNNT1 APEX1 TMEM87B TRIM7 DCAF11 SEL1L3 DNM1 MCC NDUFAF7 PLA2G4C FYB1 ADAR LCMT1 FAXDC2 FOSL2 SMTNL1 ZFP1 PEX5 SYNDIG1 SMCO1 SMAD5 ERCC1 IK GMFB METTL4 PAIP1 UEVLD ATP5F1C ZNF83 ZNF454 DZANK1 PSMD4 PTBP2 CSTF1 ZKSCAN7 AIG1 TSPAN31 NFYB EIF4G3 SLC4A3 ENSA AIDA FARP1 MCOLN2 GRAMD2B SYNPR ATP5F1D KCTD18 PHF8 ITGB2 GTF2H3 RPL29 RO60 DNTT CCNB1 ZNF24 RAD51C VPS29 AP4S1 HENMT1 AIP DENND2C CMBL NUP85 MTFR1L ARMC8 KTN1 SKIL PCM1 SP3 DUS2 SSX2IP STRN4 VAMP8 ASXL1 ATPAF2 MTMR12 SELENOP PABPC4 CELF2 VPS35L ZNF680 DDX54 AK1 BCL2L13 LEF1 PCCB STOML1 MED20 ADD1 PDPK1 SLC16A7 ATRNL1 TBCA COL7A1 MTUS1 PLGLB1 DDX41 SNAP23 TPM3 RPS2 APLP2 CERKL ZNF433 EIF3D IRF2 ITFG2 PRKCH PLPPR1 ZNF875 NFIB ELK3 RAP1B SCO1 HNRNPM SIDT1 SMYD3 WASHC4 SNX19 ADAMTSL3 FBXO7 TAF1D FAM174B FABP12 RER1 LIMA1 SELENOW HDGFL2 HDAC9 CREB1 ERV3-1 UTP23 TRAF3IP2 SEMA3E CIART ZNF181 SLC11A2 IFT22 BOLL LGALS9B RPA3 ZNF333 COPS7B TNPO3 ZC2HC1B INTS12 ELOVL1 ANKRD28 ENTR1 ZBTB37 HCFC1 KCNMB2 PPP1R3E NTN4 S100PBP ASH1L PHF21A DAZAP2 LDAF1 TTC32 SCMH1 EIF3B ZNF268 EMC4 RNPS1 PIAS3 SLC41A3 JMJD4 GOLPH3 PLA2G6 XRCC1 RORC ZNF518B SLC4A7 MTR MIS18BP1 NPIPB5 RABGGTB FRRS1 ARHGAP36 BRMS1L ZEB1 YPEL5 MAP3K10 LETMD1 ZNF211 B4GALNT3 WIPF2 SPATS2L ATG7 TPRG1L GLIPR1 CRLS1 BANP SMIM11 TBC1D4 RINT1 SLC25A46 HOXB3 RASGRP1 HELQ TEX30 ATP6V1E1 MBNL2 GTF3A FZD6 PHKG1 KLHL13 SELP ASH2L FECH EMP3 CNRIP1 CDK5RAP2 FHL2 AFP SLC9D1 RERGL NCSTN TIGIT CCDC122 ZHX1 SYBU RBPJ CTPS1 SLC25A40 PTP4A1 MFSD11 SLC20A1 ANK3 FCF1 EFCAB13 PCNP SPATA6 TLE3 TTC39B TENT2 WDR44 CNBP SEMA4A ZNF880 LSM4 POU2AF1 ANKRD11 PSMD8 MORF4L1 ZNF662 SPOCK1 NR3C2 IVD MIOS ZNF518A PNLIPRP1 MFN2 ZMYND11 SFI1 AKAP10 TSPAN16 CCDC88A RBMS1 PAIP2 PHF14 ARL6IP4 TATDN3 PDE4B RAPGEF6 HCFC2 CIAO3 NVL DPH5 CHN1 PLA2G15 EXOSC8 SLC35D2

Column: elife-49874-fig4-data2.xlsx-NegativeEvents-Unnamed_5
Genes (1798): NAT10 PSMD4 USP10 PDCD6IP RPS6KB1 PYM1 ZNF85 CHLSN ELOVL1 SEC14L1 NPY1R DAPP1 NFYB EPB41L2 CLIC5 MIP GPHN KCTD18 NFIB UCHL1 CYP2A7 RAD51C ZNF429 GLYATL1 PCLO WIPF2 AK6 PSMD8 ARF1 MED24 CPQ LCMT1 ERN2 CNIH3 EMG1 TSHR ESYT1 WDR20 PLA2G15 NDRG2 METTL26 CWF19L1 SPRY1 ZSCAN5A ZDHHC11 MPV17L SYBU SCML4 PTER PSMA6 PCNP LRP1 CRLS1 RINT1 WIPI1 REEP1 NEK3 BRD7 N4BP2L1 SIDT1 USP8 HTR7 CREB5 RNF167 GPN3 SFRP1 CTCFL SCNM1 IL32 AP4S1 LEF1 RPS25 ADCK1 NUTF2 OLR1 IFT81 TNNT2 MCC BBS2 SCGN ICA1 BANP TNPO2 R3HDM1 ERBIN YWHAE ITGB3BP CELF1 BZW2 AIDA RNF5 ABCB7 CASP6 PTK6 NOTCH3 KDM5A FOSL2 TIPARP SERGEF ATP4A GSE1 MITD1 GPRC5B SMC2 PKD2L2 FCGRT AGFG1 VMP1 RAP1B RBMX PTS RABEP2 ZFP36 EIF3A MCTP2 RSRC1 KANSL1 CASP1 RTN3 PRRC2C TECR MTFMT GOLPH3 TCF4 SMG7 METTL5 PKN1 TBC1D15 ZNF3 SLC25A46 MICOS13 LSM4 NFKB1 ARFGAP1 XRCC3 ANP32E PPHLN1 TSPAN16 LUC7L LGALS1 KLHDC4 CGREF1 GLIPR1 PMS1 TMCC1 ATP5F1C BACH1 WWTR1 RBM5 IQCN DUSP6 POLR2F CYTH1 NAA38 PCBP2 PFKFB3 ACYP2 IDH3B SELENOW TARS3 QTMAN SQOR TBCA NDUFAF8 BMERB1 OSMR ZNF827 NUP98 TMEM165 RNASEK GGA3 RALY ZNF879 LATS1 TUBD1 CELF2 LGMN TBX5 MCOLN2 LSM1 MRPS28 VPS54 VAMP8 RNPS1 GOLM1 EXT2 ATF7IP RPL8 EVL S100PBP ZNF83 PCBP3 SMAD4 DENND2B KCNIP1 RGS3 HSPA8 SLIRP DPP8 ZMAT2 FGGY STX8 MRPL9 ERICH1 DCLK2 MFSD6 GIGYF2 LGALS9B BRMS1L COMMD4 MYH10 SORD REXO2 WLS ENSA VSIG10 PPP4R1 GPR85 ZNF839 DCC PIERCE1 CPE SHC4 ASCC1 SLC40A1 CR1L C17orf75 ZNF683 RASGRP1 DAZAP1 SNX16 COMMD6 MXRA7 XPO6 CTXN2 EXD2 PARK7 ZMAT1 PLOD3 TIMM8B TACC1 DGKA SUN1 MDH1 RLN1 PSMB7 KLHL2 DIO1 HMOX2 MRPL3 SPIDR SLC35D2 GATM THRB GAA ZEB2 PABPC4 CASP4 NXPE3 ZNF24 SFXN2 IPO5 PJA1 FLVCR2 FAM135A ZNF717 INTS8 GET1 SLIT2 UGP2 ADCY9 RIMS2 TRIQK SYN1 ZNF10 LRRC28 MFF MYBL1 DMRTC1B FANCM P3H1 CUL3 BDH2 FUT8 SYNGR1 H4C16 ACTR2 USP29 TBL1XR1 NAA50 RAD23A ZNF551 DDR2 RPS5 PREPL DOCK9 EMP3 SIRT2 SEPHS1 ATL2 DPM1 FLVCR1 RAPGEF6 CNOT8 KATNAL1 PSME3IP1 EYA4 NHERF1 IPO11 L3HYPDH SLC20A1 TPM4 GPX2 TOMM20 ECSIT SSBP1 RCN1 CDS2 ASPH SHC2 ZNF250 UTP23 SMIM11 PDE2A USP54 ATRNL1 URGCP ATP5IF1 ACSL6 COL23A1 DRC4 ZNF415 CUX1 SNTB2 COPZ1 ZNRF2 DNAJB4 PSMA4 ZNF585A RUFY4 TXNDC17 FGFR2 DDX56 RER1 SIRT1 PLD1 EXOSC8 SPATA6 EGLN3 GPNMB GLMN WDR1 ANKS1B STOML1 TNNT1 NME4 M6PR ERCC1 ZNF418 LRRFIP2 DACT1 ADAR ST3GAL3 PCMTD1 PRSS16 XYLT1 HBG2 FECH ATPAF2 ERV3-1 PPP3CA GDA KRIT1 ZNF268 PRUNE1 RPL30 ZNF394 GNA12 UNK SYNJ2BP DZANK1 CAMTA1 NELFE STARD3 COX15 HNRNPK BCL6 PEX11B PRKCH HOXB3 IP6K2 RIN3 USP15 GABRE MAGED2 SZRD1 SMTNL1 FAM185A SYNPR EMC4 IL1R2 DLD MFSD8 CHD2 GPR137 ARID4A CTPS1 CCND2 ZNF880 ELK3 SART3 NAGPA CDV3 ACTG1 PQBP1 CREM NKIRAS1 HAUS4 PRKAG1 ECHDC2 RARS1 KIF13A CHRAC1 SLC12A5 PRKN ALDH1L1 ARHGEF1 FERMT2 SP140 RNF13 ZNF16 GMPR2 EIF3L ATP5F1D DYNLRB1 SPOCK1 GTF2H3 STAU2 MVP MYEF2 TMED3 NETO1 SIN3A MTMR12 ZBTB44 FCF1 GTF2H2C PDIA3 DPP9 HCFC1 AGBL2 VPS26C PPP1R3E EIF3E KIAA0319L ARHGAP12 CNNM4 RPAIN MIA2 NPIPA1 SRSF1 SPOP EIF4E2 CD86 AIP CSNK1E AP4B1 CFAP44 PDE4B XXYLT1 VPS13D MBNL1 BRD1 ZHX3 KLHL5 ACSF3 HNRNPH1 UCHL5 NFIC EIF5A WDR44 RAD9B TENT2 NR3C2 OTUD4 NECTIN3 SLC16A7 GPRASP3 CALCOCO2 GTF2A2 XRCC1 PFKM DCUN1D4 LYPLA2 FKBP8 POLR2D TOLLIP FAM89A GNAS IFI44 AFP DYRK1A ERLIN2 CHD1 NEFM ALG8 VGLL4 CHD8 MSTO1 ZMYND8 RAMP2 IVD CCT5 HIGD1A SENP2 FSHR PFKFB2 GAB1 CDK14 ARL6IP6 USP32 ZNF124 ABL1 ARHGAP36 CADM1 BOLL RAD54B COLGALT2 SRP14 SEC61A1 RORC DOCK7 TUBB6 DERL2 NCAPG2 DNAJC4 LYN TOR1AIP1 ZNF566 AGK IFITM2 ELMOD3 FBXO22 SELENOP IKZF3 ST3GAL5 DHCR7 THEM5 SYPL1 ABHD14B KLC4 TEX30 PLGLB1 PCM1 INTS15 RPL37A NDUFA3 CDKL3 HAGH DNAAF4 NDUFV3 USP36 CNOT6 VPS11 BLTP1 KLHL13 CNOT2 MKLN1 GPX3 CES3 USP40 RWDD3 RBPJ HNRNPLL EIF2B5 ATP5PF ILF2 YTHDF3 RHOH MT1G MTUS1 ANXA2 DHX40 PNISR FAM81B PDCD10 ZNF148 PITPNC1 DENND10 COX6C SEC31A MAP3K9 AEBP2 ANKRD18A TSC2 RBBP8 FARP1 TRIM45 NHEJ1 SMAD5 PICALM LMO3 SV2B PIK3R1 GLYR1 COPS7A SMPD4 CHMP2A GTF3C2 ENTR1 N4BP2L2 EIF4G3 SOX13 SMAD1 SEL1L3 MARF1 MTHFSD MAP3K4 EPS8 FLII KLHL23 OLFML3 CHN2 CNOT1 C6orf141 LIN54 MIOS SDHC MMS19 MUC16 UBXN1 ARHGAP9 LEPROTL1 PAX5 FST ABHD1 KIFAP3 VPS29 BMI1 GLG1 ASB18 ADHFE1 MRPL18 SNAP29 FEM1B TRAF3IP2 EIF3K ECD MCTP1 ZNF454 TTLL7 RBM4 UPF1 CEP63 SEC23IP AP2S1 CPNE3 ANK3 NPM1 NPIPB4 ADPGK VPS37A SEMA4A P2RY6 ZNF721 CASK UTS2B CPNE8 TMEM214 ITGA2 FGD4 GNLY TMTC1 FAM13B ANKRD11 CCDC88A NKAPD1 PRKD3 VPS50 ACAA2 POLD3 MEAK7 THAP5 ZC3H15 SLC39A14 HPN STYK1 TPP1 ZNF584 BCL2L13 PACC1 CDC27 CCNC REPIN1 P4HA2 CABIN1 JMJD4 PCBP4 RBM45 MRPL52 ICE2 DNAH11 HNRNPC TMUB2 TNFSF4 CAD PNPLA8 CCNT2 TTC32 CREBBP PTBP2 CFAP276 ASAH1 ZCCHC8 HMGCR SNTG1 ANKRD28 RNPEP FKRP P2RX4 CORO6 RNF2 DDX41 ZKSCAN7 MBNL2 APEX1 DBF4B ZNF219 IYD PSMD2 CCDC122 PTP4A1 FAXDC2 MEPE SLC24A1 C1D CSNK1D ZNF662 GRAMD2B ATXN1 CEP104 CASC3 CCNB1IP1 CMC1 SLC10A6 PPP1R2 PKD1 MFN2 HYDIN CCAR1 IGF1R IFNAR2 AHCTF1 ZBTB37 FXN SNAP23 MTMR14 ASXL1 PTCD2 ITFG2 HDAC2 PHKG1 TLE3 XIAP FICD TNIP1 MFGE8 SCP2 VPS13B C6orf89 LMBR1 MRPL13 ITPK1 SREBF1 MSANTD2 RTTN LBHD1 JAZF1 BMAL1 CPLX4 HDHD2 TNIK CAST SLCO5A1 MOK SPATA7 TMTC4 CDKN1C SF3B3 MME ZNF273 AMY1B GANC CSNK1A1 RTN4RL2 EIF4G1 EIF3D DRC8 TTC39B FHL2 ZZZ3 DMRT2 ZBTB7C STPG1 STMP1 ABCD4 HPS4 NXPE1 CAV1 BROX CFAP298 PIK3R4 UBE2V1 UBE2O CNRIP1 DNAJC19 AIG1 ABCA10 TBPL1 VAV3 PHF14 OGG1 NDUFB3 PRKAR1A TTC7B MED16 PRG4 RPLP0 CCDC81 SIPA1L3 TTI2 SRL UBIAD1 NBAS MIPOL1 DNAJC5B TMCC3 B4GALNT3 ESR1 CFAP299 HACE1 RBM47 MIS18BP1 TXNRD2 TMEM106A DNMT3A CMC2 SPDL1 ZNF226 STX3 VXN PIGH ADCY2 C1orf105 SCMH1 MAP3K10 ZBED11 GFOD1 RMDN1 HOOK2 CRELD2 PIK3C2A DHPS AK1 APEH CAPZA1 ATP13A1 NEMP1 PIK3IP1 ZNF875 ATP5MC3 CCDC14 WASHC4 FAHD2A ZNF333 CELF6 AP1G1 CPT1B MSMO1 FKBP7 MPDZ KCNJ3 SAR1B ITGB1 PPIP5K2 EEF1AKMT1 ZNF225 ZMYND11 AGPAT1 FEZ1 ACAD10 PATJ DNAJC2 UQCC6 TMEM116 FBXW5 GOLGA8B VEZT NLRX1 OSBPL3 GTF3A ADAM15 MED20 RSL1D1 LPCAT4 SLC38A6 TFDP1 AP3M2 PEX5L C19orf12 KCNAB1 FBXO7 MTFR1L PIP4K2A ELP3 PABPC1 INO80B TNPO3 RGS11 PIK3CA MAP3K3 AKT1 GLT8D1 CCNB1 CHTF8 DAP PXDN NPLOC4 CHFR ZC3H18 FARP2 HCFC2 PFN2 ATF7 GALNT14 EIF3B MTMR10 LLGL1 DNHD1 VN1R3 POC5 AAAS KEL SUMO2 GLCCI1 ZNF518A SLC41A3 CCER1 CIART SLC35B3 NAAA ARHGAP32 KIAA1328 ZNF638 CCNH ZNF516 EXPH5 RASA2 MICAL2 CBLL1 PPARG CLIC4 ELMOD2 DDX54 KDSR ANK1 CYRIB RO60 EIPR1 IL22RA2 GCSH LETMD1 MIX23 ASNSD1 VAMP3 GEMIN2 IMPA1 GPN1 PDE4DIP ACIN1 KCTD2 STAG2 OSBPL8 CAP1 EFEMP1 TRIT1 CRYAB RPS27A ATOSA HDLBP NDUFB5 BRD4 UTRN POU2AF1 PDPK1 IL4R ADAMTSL3 PRKX DYNC2I2 MATR3 PIGA PMFBP1 NLRC5 NSMAF KLHDC3 PEX5 RTF1 LIMA1 ITIH4 HERPUD2 TLE1 SLC13A3 CENPK RPA3 ARL14EP CDK5RAP2 PAM LARP4 BACH2 STX16 GAL3ST4 LTBP1 RNF7 SGCA COL7A1 CALD1 UIMC1 SCOC THOC2 ZNF213 SUSD5 TMED1 ST3GAL6 CTDSP1 MDM2 RBM19 INTS14 EPB41L3 IFNGR2 C1orf167 HSD17B4 TENM2 TMEM33 AMPH ANKIB1 ATP6V1E1 HHATL KLHL21 FAM234A MOV10 FRMD1 SAMD4A CCDC90B RANBP3 PDXK NLRP5 STING1 DPH6 SYCP2 NUCB2 MROH8 NCSTN ZNG1A SAXO6 POU6F2 RBIS SLC9A5 PAK1 NAV3 HLA-DMB POLR3GL SLCO2B1 TTLL5 FABP12 NMRK1 HORMAD2 FBXL20 ATP2C1 TSN TMEM87B PLEC ZSWIM7 RBCK1 PPM1A AP2B1 HIBCH SLC11A2 MRTFB MTA3 SFI1 SLC44A2 GCNT2 GRSF1 TSPAN31 KLHL12 VPS8 PLA2G4C KLC1 ZNF382 RBFOX1 BTBD10 SORBS2 UMODL1 NMT2 GZF1 MICU2 MUCL1 KCNJ16 TDRKH AKR1B1 IRF2 PCNX4 RIOK1 PTP4A2 SP3 PACRGL ZNF302 TIA1 PANK2 UBE2I RNF8 NPEPPS CHMP3 YBX2 LRRC47 RBM39 PGPEP1 WASHC5 NUMB ILF3 RNF41 DCUN1D5 NUCLEOLIN TRA2A THAP8 USP28 FZD6 CC2D1B CTNND1 METTL21A NONO ZHX1 GPS1 MIEN1 GDAP1 CLNS1A CDKL1 ARPP21 MBOAT2 TRIM14 CD164 ATL1 UBE2D3 NCOR2 CPEB2 CAMK2B TSPAN19 CKMT1A ZC2HC1C RALA TINF2 PDE5A SLC25A40 PDLIM3 UBC CIRBP CIAO3 KLRF1 ECHDC1 ALPK1 PYROXD2 VAMP7 MAPK6 RRM1 PBX3 APLP2 PACSIN2 PAIP2 IFI27L1 IFT22 ATP2A1 OXGR1 ADSS1 ITM2C UBE2H SSX2IP RSRP1 ZDHHC3 ATP5MG RSAD1 FRMPD1 ATP1B4 SMYD3 OSCP1 RBPMS SLTM CDK11A NDUFB10 EFCAB13 NCMAP NFATC3 AARSD1 CDH8 ABCC5 TPT1 STOX2 TTC8 CYLC2 SENP3 FDPS CRYZL1 RAB30 AZIN1 CCDC66 ASAH2B CTTN ZNF174 CCNY LDAF1 SNX2 PPM1N DAB2 ATP6V0A1 MRO RBM41 TMEM70 ANXA3 MRPL19 RAD54L NUDT4 PPP6C CSDE1 TTC39C ARHGDIB ZNF615 UFSP2 PPP1CA PHTF2 FNBP4 RPL29 CHCHD7 EZH2 FHIP2A MTR DTX3 RAD51D CEACAM19 ADGRG1 PRKCZ AKTIP LCA5L RPS3 CDC42SE2 PPARGC1A NOL4L EPHA4 FDFT1 AGPAT3 RPL41 VGLL1 GMFB CARF CHD9 GFM2 VANGL1 TMEM254 SYN3 CACNB3 LAMP3 HNRNPM PIMREG TTLL4 PPFIA2 TNFRSF13B DNM1 CLMN KCNMB2 ASH1L AP2A1 SSBP2 ZNG1E KCNT2 HFM1 STAMBP BNIP3L TTC19 SEMA3E COMMD1 ZNF649 UQCRQ NFIA NEB B2M SPATS2L KHDC4 GTF2F1 ATR PAEP SIRAL1 UBTF DTWD2 ST7L DTNA ENTPD5 HEXA MZT2B RPL23 TAMM41 TBC1D4 NAA16 SLC25A3 SPG7 PTK2 RGS1 GOLGB1 TMEM106C PDPN PHLPP1 ZNF81 TSLIG1 SPCS2 LAP3 C6 SSR1 WARS1 TSC22D3 MEF2C MOCS2 NPIPA7 NFYC TPD52L1 ACOX2 ZEB1 PRDM5 ARSL ZNF775 LDHA CDH11 DUSP15 PNOC DDHD1 PHYHD1 CXXC5 IK PCCB ENTPD4 ZNF540 TMEM126A CDON SNAPC2 MORF4L1 CADM2 MRPL55 VKORC1 EPB41 INTS6 RANBP17 ITGB5 NLRP12 ZNF253 NVL IL11RA ZNF181 MTCH2 FKBP2 TENM4 PACSIN3 RAB11B ARID4B RNF175 CARD14 GSTM4 PCDH1 TNS3 ZC3H11A EXOC6 ADNP FKBP1B CIAPIN1 PRORP ZNF227 BCORL1 GAPVD1 ESRRG SLC25A13 PHKB AMOTL2 ZFP64 OLAH ASCC3 FKBP14 HDAC9 CD9 C6orf52 PSME1 ACOXL TMEM126B GAS7 IPO7 CSTPP1 TOP6BL ZFP1 OLFML1 ZNF233 ZNF691 PHF8 DGLUCY ZNF433 MPPED2 SMARCAL1 ZNF283 TLX1 NRXN1 ZNF518B UMOD SKIL DYNC2LI1 DECR1 CNOT4 IAH1 PACS1 MCM2 FAM186A OPRK1 CHN1 TPM1 ABCA5 MORC3 INPP1 CKLF COPS7B SLC6A16 FAM120AOS ECM2 RNPC3 FXR1 ZNF680 TBC1D32 PPP3R1 TIMM17A TMEM260 DCAF11 USP14 TNC ATP5F1A PPIL3 COMMD3 MROH6 CIITA AP2A2 NUP85 SLC28A2 NTN4 NUP88 SAMD9L TCOF1 TXNRD1 CREB1 VNN2 DMTF1 XG NAP1L1 ARL6IP4 A2M RACK1 ACYP1 RPS2 FAM153A ABHD3 SFSWAP SGK1 BIVM NSRP1 ESRRA SMIM20 BTN3A1 ITGB2 RPF2 DMTN MTSS1 AKT2 INTS12 TXNDC16 FOXN3 RSPRY1 CHURC1 RFX2 MLLT10 NF1 LDB2 TPRG1L FBXO3 GLB1 EYA2 DLG2 PAIP1 NAV2 NEDD4L ODC1 B4GALT6 ZNF211 ATP6V1B2 SNX19 PTPN14 SNUPN TFRC GTF2IRD2 NDUFB8 ZC2HC1B BACE1 PIK3CB YAP1 CUL9 ZNF655 USP53 VPS41 VPS45 PTPA MECOM TMEM196 ENOSF1 PRKAG2 ARHGAP26 STXBP4 TDP1 SH3YL1 NTRK2 HOXA5 ACADVL TIGIT RBMS1 ACAD9 MRPL48 NGLY1 PROS1 KDM4C TXNDC5 MTERF4 CLIP4 AAMDC DIP2B DOCK2 GCA CAPZA2 ZBTB35 CEP170 CFAP61 ATG7 VAC14 UBXN7 RPL35A BECN1 NAE1 DLGAP5 ADH4 FRRS1 NTAQ1 OPTN KCP PKNOX2 FAM174B UBE2B FHIT ITGB1BP1 RERGL TBC1D7 ADAM18 SSR2 RARB TPM3 PARPBP LYSMD3 MTCH1 MADD MYBPC1 BBIP1 TSGA10 CDK2AP1 ZNF677 LTA4H CCDC91 BCCIP SYNJ1 PIAS3 TRIM7 PPFIA1 FMC1 ACSF2 MRPL35 LLPH ODF2 HENMT1 UBA7 STARD9 TRAP1 CANT1 NOP14 HOOK1 ZPR1 ASB11 EXO1 NIPSNAP2 SLC50A1 RPS20 CACYBP MCCC1 CTSS MATCAP2 ACTN2 CNBP DCN NUB1 PLA2G6 UBL5 OPA1 SC5D CCDC25 EBAG9 MOB4 SELP NSMCE1 MKI67 TRDN ZNF711 PHF21A BCAP29 MAX DENND2C KIAA1958 LANCL2 BCAR1 SMCO1 PHF11 CCDC12 AP3M1 GFM1 ZNF207 GRN CCDC200 SYNDIG1 MOCS1 GFUS SNX12 CFAP70 INSIG2 DHX36 THUMPD2 RHBDD2 ASB2 NPIPB5 SLC43A3 MGST1 ERC1 PPP1R7 TATDN3 ARIH2 ASH2L SKP1 DAZAP2 CD46 SMARCAD1 ATXN3 MCAT HMGA1 CRTC3 TAF1D PDLIM5 HNRNPDL MAP2K6 FYB1 DPH5 SLC25A23 PHKA1 VPS35L OXR1 TNFAIP3 SLC4A3 CSRP1 TBC1D24 DYNLL1 STIM1 TUBB RAB27A LAT2 SLC4A7 FYTTD1 PKM SUGP2 PSMA5 PCDH15 RBM6 ZNF43 CERKL CEP20 ZBTB16 GPD2 AFG1L ZBTB21 DEFB121 HELQ UBE2E2 C4orf17 DUS2 KIF21A ENTREP3 TMOD3 SMG6 TRAPPC6B HDGFL2 INPP5B SIDT2 RNF180 QRFPR RPL10 DNMT1 SLC9D1 ADD1 CALM3 SAMD13 LRRFIP1 SAP130 CENPA NR2C1 NME7 DTNB LRRC61 STRN4 PRAME KTN1 SLC4A8 GREB1L LAMP1 SLC9B2 GBP3 AKAP10 NDUFAF7 SCO1 MYNN COX14 PIK3CD ELP2 PPP4R4 KNSTRN GRB2 IQCB1 PKIA CSTF1 TRAM1 RRAGB SULT1C2 SEC61G UEVLD FAM107B CDK17 FAM133B PDZD11 FOS STAG1 ZNF208 DLGAP1 DNTT SMIM7 RNF187 CMBL OGT SMNDC1 NMRAL1 DDHD2 ZNF681 RABGGTB KBTBD3 OCEL1 COQ8A ARL6 NSF UBE2Q1 ARMC8 CYCS MFSD11 NOL8 SLC35E1 SERF1B TCTN1 PNLIPRP1 SS18 CD34 SLC9B1 ALDOA SRSF11 GTF3C5 RAB3A SH3PXD2B METTL4 STX18 PLPPR1 YPEL5 GTF2IRD2B SMC1A
